Paper: PMC12769412
Gene lists read by software from the paper's tables and supplementary files (Rummagene). Names were converted to human gene symbols, whatever the organism studied; row order is not kept.

Column: mmc1.docx-3-Gene_Name; mmc1.docx-4-Gene_Name
Genes (5): HSPA5, SOD1, GSDMD, NLRP3, IL18
